Source: Rummagene, which extracts columns of genes from supplementary tables. Genes are given as human symbols even where the study used another organism, and not in the table's order.

Genes (10): GAPDH, LGR5, DMP1, LRP5, IBSP, LGR6, LRP6, LGR4, ZNRF3, DSPP
Column: fphys-11-00918.nxml--Gene
Caption: s, 55°C for 30 s, and 72°C for 30 s. Primers are listed in **Table 1**  Primers used for the analysis of mRNA levels by qRT-PCRDSPPDMP-1ALPBSPGAPDHLGR4LGR5LGR6ZNRF3LRP5LRP6Frizzled4

Paper: PMC7426510
